Paper: PMC5772172 (part 1 of 5)
Source: Rummagene, which extracts columns of genes from supplementary tables. Genes are given as human symbols even where the study used another organism, and not in the table's order.

Column: mmc2.xlsx-A_Fig_1C-SYMBOL
Caption: was validated by hierarchical clustering (HC) of the 1,000 most variable genes (Figure 1C; **Table S1**)  Table S1. related to Figure 1 and S1. Mean Expression Values and Relative Fraction Values of Genes Comparing In Vivo and In Vitro Generated Myeloid Cells
Genes (795): ABCA6, ABCC3, ABHD12, ABL2, ABLIM1, ABTB3, ACACA, ACAP1, ACO1, ACOT13, ACOT7, ACP5, ACP6, ACSS2, ACTR1A, ACVR1B, ADAM19, ADAMDEC1, ADAMTSL4, ADAP1, ADAP2, ADARB1, ADD3, ADGRG1, ADIPOR2, AEN, AFF3, AIFM1, AIM2, AK2, AKNA, ALDH3A2, ALDOC, ALOX15, AMDHD2, ANKRD28, ANKRD36B, ANO9, ANXA2, ANXA2R, AP1B1, AP2S1, AP3M2, APEX2, APH1B, ARAP3, ARGLU1, ARHGAP10, ARHGAP24, ARHGEF18, ARRB1, ARV1, ASB2, ASGR1, ASNS, ATF5, ATG3, ATG7, ATOSA, ATOX1, ATP5MF, ATP6AP1, ATP6V0A1, ATP6V1A, ATP6V1B2, ATP6V1D, ATP6V1E1, ATP8B4, ATRN, AUH, AXIN2, B2M, BACH2, BANK1, BATF3, BCAR3, BCAS4, BCKDK, BCL11A, BCL11B, BCL2, BCL2L1, BCL9L, BEND5, BEST1, BEX2, BEX3, BIN1, BLK, BRI3BP, BTG1, BTLA, C17orf58, C1orf54, CACNA1I, CACNA2D3, CADM1, CALCRL, CAMK1, CAMK4, CANX, CAP1, CARD11, CARMIL2, CASP1, CBLL1, CCDC191, CCDC6, CCL13, CCL15, CCL17, CCL2, CCL22, CCL23, CCL26, CCL28, CCL5, CCND1, CD19, CD1A, CD1B, CD1C, CD1E, CD2, CD209, CD22, CD274, CD276, CD28, CD3D, CD3E, CD3G, CD48, CD5, CD6, CD72, CD79A, CD79B, CD81, CD8A, CD96, CDC14A, CDC25B, CDC50B, CDCA7L, CDKN2D, CDR2L, CEBPB, CHST15, CISH, CLEC10A, CLEC2D, CLEC4A, CLEC4G, CLEC5A, CLEC9A, CLIP2, CLNK, CLTA, CMC1, COCH, COLEC12, COMT, COPB2, COPS7A, COQ10A, CORO1B, COX6B1, CPNE3, CPT2, CR2, CREG1, CSF1R, CSF2RA, CSRP1, CSTB, CTNNA1, CTNNAL1, CTNS, CTSB, CTSC, CXCR3, CXCR5, CYBB, CYFIP1, CYFIP2, CYP1B1, CYP2E1, DAB2, DAGLA, DBN1, DBNDD2, DCAF12, DCTPP1, DDIAS, DDX47, DEXI, DGKA, DHCR7, DHRS3, DMTF1, DNAJB6, DNASE1L3, DOCK1, DOCK7, DOCK9, DPP4, DRAM1, DSE, DUOX1, DUSP10, DUSP23, DUSP3, DYNC1I2, DYNLL1, E2F5, EBF1, ECHS1, EDAR, EEF1D, EEF2K, EEIG1, EHD4, ELF1, EMILIN2, EML4, EMP1, ENO1, ENPP1, ENPP2, EPAS1, EPB41, EPB41L3, EPHA4, EPHX2, ERICH5, ESPNL, ETFA, ETS1, ETV5, FABP5, FADS1, FAM174A, FAM241B, FAM76B, FASN, FBL, FBLN2, FBP1, FBXW7, FCER2, FCGR2A, FCGR2B, FCMR, FCN1, FCRL2, FCRL3, FCRL5, FERRY3, FES, FEZ2, FGR, FHIT, FLT3LG, FLVCR2, FOXQ1, FPR3, FTL, FUCA1, FUT8, FYB1, FYN, FZD3, GALK1, GALM, GALNT18, GAPT, GAS6, GATM, GBA1, GBGT1, GBP2, GCNT1, GCSAM, GEMIN6, GIMAP1, GIMAP4, GIMAP7, GIMAP8, GLA, GLB1, GLCE, GLMP, GNA15, GNG7, GNLY, GNS, GPNMB, GPR18, GPT, GPX3, GPX7, GRAMD4, GRAP, GSN, GUCD1, GZMH, GZMK, GZMM, H3-3B, HACD3, HAVCR2, HCST, HEXB, HIP1R, HK2, HK3, HLA-DOB, HMG20B, HMGB2, HMGCR, HMGCS1, HNMT, HNRNPDL, HNRNPH1, HOMER2, HOPX, HPS5, HPSE, HSD3B7, HSF2, HSH2D, HTR2A, HTR3A, ICOS, IDH1, IDO1, IFITM1, IFNGR1, IFTAP, IKZF5, IL11RA, IL1RN, IL21R, IL2RB, IL32, IL4I1, INPP4B, IRAK3, IRF8, ISG20, ITFG1, ITGA4, ITGAM, ITGB5, ITK, ITM2A, ITPR3, JAG1, JAM3, JMJD1C, KANSL1, KCNK6, KIAA0513, KIAA0930, KIFBP, KLF12, KLF2, KLHL12, KLHL3, KMT2E, L3MBTL3, LACTB, LAMA5, LAMP2, LARGE1, LAT, LAT2, LBH, LDHB, LEF1, LGALS1, LGMN, LILRB2, LIMA1, LIME1, LINS1, LIPA, LPAR6, LRATD2, LRP3, LRRN3, LTA, LTB, LTBP3, LY9, MAF, MAGEE1, MAL, MAN1C1, MAP1A, MAP4K1, MAP4K5, MCEMP1, MCOLN1, MCUB, MCUR1, MDH1, MERTK, METRNL, MFSD12, MGST2, MGST3, MKNK2, MLKL, MLLT6, MMP12, MMP28, MOB3B, MOCOS, MRPL20, MRPL35, MRPS18C, MS4A1, MSR1, MTA1, MTSS1, MTX3, MUSK, MYL6, NAGPA, NAP1L4, NAP1L5, NCALD, NCEH1, NCF2, NCK2, NDE1, NDRG2, NDUFA1, NDUFA8, NDUFB5, NECAP2, NECTIN2, NEK6, NELL2, NET1, NFE2, NFS1, NHERF1, NIBAN2, NIBAN3, NKG7, NLRC5, NLRP1, NLRP12, NMNAT3, NOD1, NOSIP, NPC2, NPL, NPTN, NR3C2, NRP1, NSDHL, NUCB1, NUP62, NUP88, OCIAD2, OLIG1, OSBPL10, P2RX5, P2RY10, P2RY11, P2RY14, P2RY6, P2RY8, P4HA2, PALLD, PAPSS1, PAQR4, PARP15, PASK, PATJ, PAWR, PBX4, PCBD1, PDCD4, PDE7A, PDLIM1, PDXK, PEA15, PGGHG, PHF1, PID1, PIK3IP1, PITPNC1, PKIA, PLA2G15, PLAAT4, PLAU, PLCG1, PLCG2, PLCL2, PLEKHB1, PLEKHG1, PLOD1, PLSCR1, PLXDC2, PMP22, PNISR, PNOC, PNPLA6, POFUT2, POU2AF1, POU2F2, PPARD, PPM1H, PPM1K, PPM1M, PPP1R14A, PPP1R16B, PPP1R35, PPP2CB, PPP3CC, PPP4R3A, PPY, PRCP, PRDM4, PRDX1, PRDX3, PRKCB, PRKCH, PRKCQ, PROS1, PRXL2A, PTAFR, PTGES2, PTGFRN, PTGR1, PTMS, PTPA, PTPRCAP, PTPRK, PTPRO, PTTG1IP, QPRT, QSOX2, RAB10, RAB24, RAB31, RAB32, RAB33A, RAB37, RAB7A, RAB7B, RAC1, RADX, RALB, RALGPS2, RAMP1, RAP1GAP, RAPH1, RASAL3, RASGRP1, RASGRP2, RASSF4, RBBP6, RBM26, RBM38, RBMS2, RCAN1, RCBTB2, RCSD1, RGL1, RGS12, RHBDF1, RHBDF2, RIN2, RIPOR2, RMI2, RNASEL, RNF130, RNF144A, RNF149, RORA, RPL13A, RPL24, RPS15A, RPS18, RPS19, RPS27, RPS27L, RPS3A, RPS6, RRAS, RRAS2, RTL8C, RTN2, RTN4, RUBCNL, RWDD1, RXRA, S100A10, S100A11, S100A4, S100A8, S100A9, SAMD3, SC5D, SCARB1, SCD, SCN9A, SCPEP1, SEC23B, SEL1L3, SELENOP, SELL, SEMA4D, SERPINF1, SET, SETBP1, SF1, SFT2D1, SGMS1, SH2D3A, SH3BP4, SH3KBP1, SH3RF2, SHISAL2A, SHPK, SHTN1, SIDT1, SIGLEC1, SIGLEC9, SIRPA, SIRPG, SKAP1, SLAMF1, SLAMF6, SLAMF8, SLC11A1, SLC16A3, SLC22A17, SLC25A38, SLC27A3, SLC29A3, SLC33A2, SLC38A1, SLC39A1, SLC43A2, SLC44A1, SLC44A2, SLC4A3, SLC6A16, SLC7A8, SLCO2B1, SMAD3, SMARCC1, SMN1, SNCA, SNRK, SNRNP70, SNRPN, SNX11, SNX25, SNX3, SNX8, SON, SORL1, SORT1, SP140, SPAG1, SPATS2L, SPIB, SPNS3, SPOCK2, SPP1, SPRED1, SPTBN1, SREBF1, SRXN1, SSH2, ST6GAL1, ST7, STAC, STAT4, STING1, STRBP, SUCNR1, SUOX, SYTL2, TACSTD2, TAOK2, TBC1D10C, TBC1D2B, TBC1D4, TC2N, TCEA3, TCF3, TCF7, TCF7L2, TERF2IP, TESPA1, TGFBI, TGFBR3, THBD, THEMIS, TIAL1, TICAM2, TIMP2, TLR10, TLR4, TLR8, TM6SF1, TM9SF1, TMCO1, TMEM131L, TMEM14A, TMEM204, TMEM236, TMEM51, TMEM60, TMEM71, TMEM97, TNFRSF13B, TNFRSF13C, TNFRSF1A, TNFRSF1B, TNFRSF25, TNFRSF8, TNS1, TOP6BL, TOX, TPK1, TRAF3IP3, TRAF5, TRAT1, TRIB2, TRIP6, TSC22D3, TSG101, TSHZ2, TSHZ3, TSPAN13, TSPAN33, TSPO, TSPYL1, TSPYL2, TST, TTC32, TTYH3, TUBB, TUBB1, TUBB6, TUT4, TXN, TXNRD1, TYROBP, UBAC1, UBASH3A, UIMC1, URI1, VAMP2, VAMP8, VCAN, VCPKMT, VDAC3, VDR, VEGFB, VIPR1, VKORC1, VPREB3, VPS35, VPS37C, VPS41, VWA5A, WLS, WNT5B, WNT7A, ZAP70, ZBTB25, ZBTB46, ZC3H15, ZC3HAV1, ZCCHC7, ZEB2, ZFP36L2, ZFYVE21, ZFYVE26, ZHX2, ZNF101, ZNF366, ZNF91, ZXDB

Column: mmc2.xlsx-C_Fig_1G_S1G_I-Unnamed_0
Genes (25): ADAM19, ADO, CCL22, CCR7, CD1A, CD1B, CD1C, CD1E, CD226, CD80, CST7, DOCK1, DUSP5, GAS6, HPS5, LAMP3, MMP12, MYO1C, NT5DC2, PALLD, PFKP, PKIB, RASGRP3, SPINT2, VASH1

Column: mmc2.xlsx-D_Fig_1H_S1H_J-Unnamed_0
Genes (44): ADAM9, APOE, BCAT1, CALU, CCL2, CD163, COLEC12, CTSB, DAB2, DCPH1, DENND2D, DNASE2, DRAM1, ENG, FOLR2, GALC, GBA1, GLMP, GPNMB, GPR34, IDH1, LHFPL2, MAPK13, MARCO, ME1, MT1G, NPC1, NPL, NRP1, OLFML2B, PGA3, PLA2G15, PMP22, PRDX1, PTPRM, RAPH1, SELENOP, SLC2A5, SLCO2B1, SPP1, SPPL2A, TNS1, TNS3, VSIG4

Column: mmc2.xlsx-E_Fig_S1E-Gene_Symbol
Genes (414): AARS1, ABCA1, ABHD12, ABTB3, ACACA, ACO1, ACOT13, ACP5, ACSL1, ACSL3, ACTL6A, ADD3, ADGRE3, ADORA2B, AKIP1, AKNA, ALG8, ALYREF, ANKRD37, ANXA2, APMAP, APOBEC3A, ARHGEF1, ARL16, ARL4A, ARRB2, ARRDC2, ATG16L2, ATOX1, ATP6V0E2, ATP6V1B2, ATP6V1D, BBX, BCAT2, BCLAF1, BOLA3, BSCL2, BTN3A2, C1QA, CARD16, CASP4, CAST, CBLL1, CBX4, CCDC92, CD300LB, CD79B, CD81, CD84, CDC42EP3, CDKN1C, CFP, CHAMP1, CHD1, CHMP1B, CIDEB, CITED4, CKAP5, CKS1B, CLTA, CMC1, CMPK1, CNDP2, CNIH4, CNPY3, COA3, COPB2, CORO1B, CPPED1, CPT2, CRISPLD2, CSF1R, CSGALNACT2, CSTB, CSTF3, CWC25, CXCR4, DARS1, DCAF7, DCTPP1, DDIT3, DDX21, DEDD2, DENND6A, DIAPH2, DNAJA2, DNAJB6, DNPH1, DOCK10, DOCK11, DOCK7, DTX2, DYNLL1, EAF1, EEF1D, EEF2K, EIF1B, EIF4E3, EMG1, EMP1, EPDR1, ERN1, ETFA, EVI2A, EXD2, F5, FAM117B, FBXW7, FCAR, FEM1C, FFAR2, FGR, FKBP14, FPR3, FTH1, FYN, G0S2, GABPB2, GALM, GART, GBP2, GBP4, GCH1, GCLM, GCNT1, GIPC1, GIT2, GLO1, GNA13, GOT1, GPI, GPR137B, GRPEL1, GSPT2, GSTM1, GTF2E1, H2AC18, H2AC20, HACD3, HADH, HAL, HAVCR2, HBA2, HBB, HEBP2, HERC4, HES4, HIBCH, HIF1A, HLA-E, HLA-F, HMGB2, HPS6, HSD17B11, HSPA1A, HSPA8, HSPB1, HSPH1, HTR2A, ID1, IFITM1, IFITM2, IFITM3, IFRD1, IKZF1, IKZF5, IL15, IL4I1, INF2, ING1, IPO11, IRF1, IRS2, ISG20, ITGAE, ITPRIP, JMJD1C, KBTBD11, KIFAP3, KIFBP, KLF10, KLF9, KLHL15, L3MBTL3, LAT2, LGALS1, LGALS2, LGALS9, LIMA1, LMNB2, LPIN1, LRRK2, LTB4R, LYN, LYST, MAGED1, MAGT1, MAP2K3, MAP3K7CL, MAP7, MARCKSL1, MATR3, MBD2, MCM3, MCM6, MCMDC2, MDH1, MEFV, METTL13, MEX3C, MGST3, MID1IP1, MIF, MINDY1, MKNK1, MKNK2, MLEC, MPP7, MRFAP1L1, MRPL20, MRPL35, MRPS18C, MTARC1, MTMR11, MTMR3, MYO1F, N4BP2, NACC2, NAMPT, NBPF10, NBPF20, NCOA5, NDE1, NDUFA1, NDUFA8, NECAP2, NEK6, NFE2L1, NICN1, NIF3L1, NKG7, NLRP1, NLRP3, NMI, NOCT, NOTCH2, NRP1, NT5C3A, NUAK2, NUCB1, NUDT14, NUFIP2, NUP214, NUP42, NXF1, NXT1, OCIAD1, OLIG1, P2RY2, PADI4, PAQR4, PCBD1, PCCB, PCED1B, PDE4B, PDK4, PDZD8, PECAM1, PELI1, PEX11B, PFDN5, PGS1, PIGA, PIGN, PIK3R2, PITPNC1, PITPNM1, PLAAT4, PLGRKT, PLIN2, PNN, PNPLA2, PPIL1, PPP1CB, PPP1R2, PRMT2IP, PROK2, PSMB5, PSMD1, PSMD7, PSME2, PTGER2, PTGFRN, PTGR1, PTK2B, PTP4A2, PTPRC, PTPRO, PTS, RAB20, RAB24, RAB31, RAB37, RAB7B, RALA, RAP1GAP2, RASGRP2, RBBP6, RBM14, RBM39, RGS2, RHOB, RIOK3, RNASE6, RNASEL, RNF138, RNF166, RPL37A, RPS15A, RPS3A, RRM1, RSL24D1, RSRC2, RTRAF, S100A12, S100P, S100Z, S1PR3, SAP30, SAT2, SELL, SESTD1, SFT2D1, SIK3, SLC11A2, SLC22A4, SLC24A4, SLC25A36, SLC25A51, SLC36A4, SLC37A4, SLC38A6, SLC39A8, SLC46A2, SLC9D1, SLCO2B1, SLF2, SMARCD3, SNRNP25, SNUPN, SPATA13, SPATS2L, SPIRE1, SPRED1, SPRY1, SPTLC1, SREBF1, SRPRB, STK17B, STK26, STYXL1, TACO1, TAGAP, TAMALIN, TCAF1, TECR, TENT4B, TIMM21, TM2D2, TMEM154, TMEM60, TMX4, TNFAIP3, TNFAIP8, TNFRSF10B, TNFRSF1A, TNFSF13B, TOB1, TRA2A, TREM1, TRIR, TRMT2B, TRRAP, TUBA1C, TUBB, TUBG1, TXNIP, UBASH3B, UIMC1, USP15, USPL1, VAMP2, VAMP8, VAT1, VEGFB, VIPR1, VSIR, VSTM1, WDR54, XKR8, YBX3, YOD1, YPEL2, YWHAH, YY1, ZBTB43, ZC3HC1, ZDHHC1, ZFYVE21, ZFYVE26, ZNF274, ZNF281, ZNF544, ZNF613

Column: mmc6.xlsx-A_Fig_5E-Gene_Symbol
Caption: transcriptomic analysis revealed a different model (Figure S5C). PCA (Figure 5D), HC (Figure 5E; **Table S5**)  Table S5. related to Figure 5. Mean Expression and Fold Changes of Genes Specifically Expressed over the Course of IL4-Mediated In Vitro Differentiation in Mo-GMCSFIL4
Genes (967): A2M, ABCF3, ABI2, ABRAXAS2, ACOT7, ACP3, ACRBP, ACSF2, ACSL3, ACSS1, ACSS2, ACTG1, ACTMAP, ACTN1, ADAM12, ADAM15, ADAM28, ADAM8, ADAMTS14, ADAP1, ADGRA2, ADI1, ADO, ADORA2B, ADPGK, AFAP1, AGAP2, AGFG2, AGTRAP, AIF1, AIFM1, AK3, AK4, AKAP12, AKAP5, AKIRIN1, ALDH2, ALDH3B1, ALKBH8, ALOX15, ALOX15B, ALOX5, AMACR, ANKLE2, ANKRD22, ANKRD27, ANO5, ANXA1, ANXA11, AP1S1, AP1S2, AP2M1, APOBEC3B, APOL2, APP, ARAF, ARAP1, ARAP2, ARHGAP10, ARHGAP12, ARHGAP21, ARHGAP23, ARHGAP27, ARHGAP5, ARHGDIB, ARHGEF1, ARHGEF12, ARHGEF18, ARID3B, ARL14EP, ARL4C, ARL6IP1, ARPC5L, ARPP19, ASAP1, ASGR1, ASRGL1, ASS1, ATG7, ATG9B, ATOSB, ATOX1, ATP5F1B, ATP5MC2, ATP6V0A2, ATP6V0D1, ATP6V0E1, ATP6V1E1, ATP6V1H, ATXN1, AVL9, AZI2, B3GNT8, B4GALT4, BANK1, BCAR3, BCKDHA, BCKDK, BCL2L1, BCL7A, BCL9L, BEST1, BEX4, BIN2, BIVM, BLOC1S6, BOK, BPNT1, BRD10, BRD2, BST1, BTBD1, BTBD2, BZW1, C14orf93, C19orf47, C1orf54, C2orf69, C3orf18, C5AR1, C5AR2, C6orf62, CA11, CA13, CALCRL, CAMK2D, CANT1, CAP1, CAPN2, CARD16, CASP1, CASP4, CASP7, CC2D2A, CCDC146, CCDC149, CCDC6, CCDC71L, CCHCR1, CCL22, CCNA1, CCND1, CCND3, CCNE1, CCNH, CD101, CD14, CD1D, CD200R1, CD209, CD226, CD274, CD276, CD300C, CD300LF, CD302, CD37, CD48, CD53, CD81, CD83, CD86, CDC40, CDC42BPB, CDK13, CDK2AP1, CDK5RAP2, CDKN1A, CDKN2C, CDKN2D, CECR2, CELSR3, CFAP44, CFL1, CHML, CHMP6, CHRND, CIAO1, CIAO2A, CLCN5, CLEC12A, CLEC12B, CLEC19A, CLEC4D, CLEC4E, CLEC5A, CLK1, CLMN, CLN6, CLSTN1, CMPK1, CNIH3, CNOT12, CNPY3, CNTRL, COLEC12, COPG1, COPS7B, COQ2, COXFA4, CPED1, CPNE2, CPT2, CPVL, CRB2, CREBL2, CRIM1, CRYZ, CSF1R, CSF3R, CSNK1E, CSRNP2, CSTA, CTBP2, CTCF, CTDSP1, CTLA4, CTNNA1, CTNNAL1, CTNS, CTSS, CUL1, CYBB, CYSLTR1, CYSLTR2, CYTIP, DAG1, DAXX, DAZAP2, DCAF12, DCPH1, DCUN1D2, DEF6, DENND11, DENND1B, DENND3, DESI1, DHDDS, DHRS11, DIDO1, DIPK1A, DISC1, DLC1, DLEU7, DLGAP4, DNAJA1, DNAJB1, DNPEP, DOCK7, DOK3, DPP3, DPYD, DSTN, DTNA, DTWD2, DUOX1, DUSP10, DUSP14, DUSP16, DUSP5, DUSP6, EAF2, ECE1, ECHDC1, ECPAS, EDEM2, EED, EHF, EHMT2, EIF4E2, EIF4H, ELK3, ELP1, EML2, EMP1, EOGT, EPB41L2, EPB41L3, EPC2, EPHB2, EPM2AIP1, EPN2, EPOP, ERCC3, ERCC6L2, ERGIC3, ERI1, ERLIN2, ERMAP, ESPNL, ESR1, ETHE1, ETS1, ETV3, EVI2B, EVL, FAABTP, FAAH, FABP3, FAM168A, FANCI, FANCM, FBN2, FBXL5, FBXO7, FCER2, FECH, FEM1C, FERMT1, FGD3, FGFRL1, FHIP1B, FHOD1, FKBP1A, FLNA, FLNB, FLOT1, FLVCR2, FMNL2, FMO5, FOSL2, FPR1, FRMD4A, FRY, FSCN1, FURIN, FYB1, FYCO1, G3BP2, G6PD, GAB1, GABARAP, GALC, GALNT18, GALNT3, GALNT7, GAPDH, GAPT, GARRE1, GBGT1, GCA, GCH1, GCNT2, GFPT1, GGA3, GIMAP8, GK5, GLRX, GLRX3, GLS, GMPR2, GNPTAB, GORAB, GPCPD1, GPR108, GPR137B, GPR141, GPR162, GPR65, GPSM3, GRB2, GRIPAP1, GRK3, GSE1, GTF2A2, H2BC12, H6PD, HACD4, HCLS1, HDAC2, HDAC4, HDDC2, HDLBP, HEATR6, HEXIM1, HIGD1A, HLA-DRA, HMGN2, HNRNPA3, HNRNPH3, HOMER2, HOXB2, HSP90AB1, HSPA1A, HSPH1, HVCN1, HYCC1, ICMT, ID3, IDH2, IFFO2, IFI35, IGF2BP2, IGF2R, IGSF3, IL10RB, IL18, ILK, ING3, INHBA, INO80, INTS11, INTS9, IPMK, IPO8, IRAK1, IRAK3, IRF4, IRF7, IRS2, ITGA2, ITGB1, ITIH4, ITPK1, ITPR2, ITPRIPL1, ITPRIPL2, JADE1, JADE2, JAG1, JAZF1, JPH4, KAT6A, KATNAL1, KBTBD8, KCNA3, KCNE3, KCNH3, KCNK13, KCNMA1, KCTD6, KDM5B, KHDC4, KIAA0513, KIF13A, KLF2, KLF5, KLF7, KLHL6, KLHL9, KMO, KNL1, KPNA4, KSR1, KTN1, KXD1, LAPTM4B, LARP4B, LBR, LCLAT1, LDHA, LDLRAD3, LGALS1, LGALS12, LILRB2, LILRB3, LIMK2, LIMS1, LIMS2, LIPA, LITAF, LMBR1L, LMNB1, LONP1, LOXHD1, LRIF1, LRP11, LRRC25, LRRC8A, LRRC8D, LRRK2, LSP1, LST1, LTAP1, LTB, LTV1, LY75, LY86, LYPD3, LYZ, M6PR, MADD, MAFF, MAGEH1, MAMLD1, MAN1A1, MAN2A1, MAOA, MAP3K14, MAP4, MAPK1, MAPK14, MAPK3, MAPKAPK3, MARF1, MATCAP1, MBOAT1, MCMBP, MCTP1, MCUR1, MDH1, ME1, MEAF6, MEF2C, METTL9, MEX3C, MFSD12, MGAM, MGAT3, MGST2, MID2, MLC1, MLLT1, MNDA, MRC2, MREG, MROH1, MRPS27, MSANTD3, MTDH, MTFMT, MTMR12, MTMR3, MTRR, MUSTN1, MVP, MYCBP2, MYD88, MYL12A, MYL9, MYO15B, MYO1C, MYO1D, MYO1E, MYZAP, NAGK, NAGPA, NAP1L4, NBEAL2, NCAPH, NCOA2, NDP, NDRG2, NEDD4, NEIL2, NEK7, NETO2, NFIC, NFIL3, NFKBIZ, NHS, NHSL2, NIPA1, NIPA2, NIPBL, NIPSNAP2, NLK, NLRP1, NLRP12, NLRP3, NLRX1, NOD2, NOL12, NPEPPS, NPR1, NR2C2, NR4A3, NRBP1, NREP, NRIP1, NSF, NUMB, NUP210, NUP214, NXPE3, OAS3, OAZ1, OR8G5, OSBPL9, OSGEP, OXA1L, P2RY13, P2RY2, P2RY8, P4HA2, PACS1, PALLD, PALM2AKAP2, PARVG, PATL2, PATZ1, PAXBP1, PCBD1, PCIF1, PCM1, PCNX1, PCTP, PDCD10, PDCD4, PDE8A, PDSS2, PEF1, PEX19, PEX2, PFKL, PFKP, PGAP3, PGBD1, PGD, PGGT1B, PGM1, PHLDA1, PI4KB, PICALM, PIGA, PIGM, PIGS, PIK3CD, PIK3R1, PILRA, PIM1, PIM2, PIP4K2A, PISD, PITPNA, PKD2, PKIA, PLA2G5, PLBD1, PLEKHA7, PLEKHG3, PLOD3, PLPP5, PLSCR1, PLXNC1, PNMA1, POGK, POGLUT1, PON2, POU2F2, POU6F1, PPFIBP1, PPIC, PPM1M, PPME1, PPP1R10, PPP1R12A, PPP1R18, PPP1R3B, PPP1R7, PPP2R3A, PRCP, PRDX2, PRKACA, PRKAR1A, PRKCB, PRKCE, PRKD3, PRMT2IP, PRRC1, PRX, PSEN2, PSMB4, PSMB5, PSMF1, PTAFR, PTGFRN, PTK2B, PTMS, PTPN18, PTPN22, PTPN7, PTPRE, PTPRO, PURB, PXYLP1, QSOX1, RAB27A, RAB29, RAB32, RAB38, RAB3D, RAB3GAP1, RAB7A, RABEPK, RAD23A, RAD51AP1, RALGAPA2, RAMP1, RAP1A, RAP1GAP, RAP1GDS1, RARA, RASA3, RASAL2, RASAL3, RASGRP2, RASGRP3, RASGRP4, RASSF2, RBBP8, RBM39, RCSD1, RECK, REEP5, RFLNB, RFTN1, RGMB, RGS1, RHBDF1, RHOA, RHOBTB3, RHOF, RHOG, RHOU, RHPN1, RIPOR2, RNF144A, RNF170, RNF175, RNF19A, RNPS1, RPAP3, RPL15, RRP12, RRP1B, RUFY3, RUNX2, RYBP, RYK, SACK1G, SAMHD1, SAMTOR, SAP25, SAR1A, SASH3, SCARF1, SCARF2, SCIMP, SDC2, SEC14L5, SEMA3C, SEMA4A, SEMA4B, SEMA4D, SEMA7A, SEPHS2, SERPINB8, SERPINB9, SEZ6L, SGMS1, SH3BP2, SH3BP5, SH3GL1, SH3RF3, SHB, SHKBP1, SHPK, SIAE, SIGLEC10, SIK3, SIRPB2, SKAP2, SLA, SLC11A1, SLC15A4, SLC1A2, SLC22A15, SLC25A25, SLC25A3, SLC25A33, SLC25A36, SLC26A6, SLC27A1, SLC2A1, SLC2A9, SLC36A4, SLC37A3, SLC39A13, SLC41A1, SLC46A1, SLC9A5, SLC9A7, SLCO4C1, SLFN11, SLFN5, SMC3, SNCA, SNED1, SNTB1, SNX21, SORL1, SOX4, SP100, SPIDR, SPR, SPRED2, SPRYD7, SPTAN1, SPTLC2, SRGAP1, SRPK2, SRXN1, SSH2, SSR1, SSR3, ST13, ST7, STAC, STAC3, STAG2, STAP1, STARD7, STARD9, STIM2, STIMATE, STING1, STK11IP, STK32B, STK38, STK4, STRAP, STRIP1, STX3, SULF2, SVIL, SYPL1, SYT1, SYT17, TAF7, TALDO1, TANC2, TBC1D23, TBC1D9, TBXA2R, TBXAS1, TCEAL8, TECPR1, TEKTIP1, TESMIN, TET2, TFAP2E, TFCP2L1, TGFBI, THEM6, TIAM2, TIGAR, TIGD1, TINF2, TJP1, TKT, TLN2, TLR2, TLR5, TLR8, TMBIM4, TMCC2, TMEM109, TMEM120B, TMEM131L, TMEM150B, TMEM167A, TMEM170B, TMEM214, TMEM230, TMEM273, TMEM43, TNFRSF11A, TNFSF10, TNFSF12-TNFSF13, TNFSF13, TOMM34, TOP1, TOP2B, TPD52, TPM3, TPM4, TRAF1, TRAF4, TRAF5, TRAPPC9, TREML2, TRIB1, TRIM44, TRIO, TRIP6, TRPM2, TRPS1, TRPV2, TSKU, TSPYL1, TTC23, TTC3, TTL, TUBA1A, TUBB6, TXN, UBE2D1, UBE2G2, UBE2Q1, UBE2Z, UBE4B, UBL3, UBXN11, UQCC1, UQCRC1, USP12, USP18, USP25, USP27X, USP32, VAC14, VAPA, VIM, VNN1, VNN2, VOPP1, VSIG4, VSIR, WDR11, WDR17, WDR47, WDR48, WDR91, WFS1, WLS, WNT5B, WWC2, WWC3, XPNPEP2, XRCC5, XXYLT1, YPEL4, YTHDC2, YWHAQ, ZBED11, ZBTB10, ZBTB38, ZBTB8A, ZC3H8, ZC3HAV1L, ZC4H2, ZDHHC14, ZDHHC18, ZDHHC7, ZFP36L2, ZFP69, ZFYVE28, ZMYND15, ZMYND8, ZNF10, ZNF142, ZNF292, ZNF300, ZNF317, ZNF366, ZNF414, ZNF428, ZNF480, ZNF621, ZNF639, ZNF641, ZNF652, ZNF827, ZNFX1, ZSCAN25, ZSWIM7
